Source: Rummagene, which extracts columns of genes from supplementary tables. Genes are given as human symbols even where the study used another organism, and not in the table's order.

Genes (20): AREL1, DENND1A, H1-5, HTT, KCNG2, KIF2A, KLHDC8B, MAD1L1, NRDC, PAX5, RAB27B, RERE, RNF103-CHMP3, SHANK2, SLC12A5, SLC30A9, SPPL3, STK24, TKT, TMEM106B
Column: 13148_2020_Article_884.nxml--Associated_gene
Caption: the previously identified meQTLs-SNPs (dominant genetic model), covarying for age and sex. In total, 6**4**  Validated meQTL-CpG pairsRERENRDCAL122019RNF103-CHMP3SOCS5P3, ZKSCAN7-AS1KLHDC8BTKTLOC101926953HTTSLC30A9KIF2AHIST1H1BLOC107984041HACE1--[]--LIN28BMAD1L1TMEM106BPAX5DENND1A-SHANK2SPPL3OLFM4--[]STK24AREL1RAB27BKCNG2SLC12A5RBX1---[]-EP300

Paper: PMC7333393
